Source: Rummagene, which extracts columns of genes from supplementary tables. Genes are given as human symbols even where the study used another organism, and not in the table's order.

Genes (14): ATF3, CDKN2A, DNAJB6, FADS1, HIF1A, HMOX1, IL1B, MAP3K11, NDRG1, PRKCA, PTEN, SLC1A5, SLC39A14, TIMP1
Column: fgene-13-998792.nxml--Gene_symbol
Caption: heat map (Figure 1D). The detailed descriptions of the common DEGs are listed in **Table 2**  The details of the common DEGsIL1BHMOX1FADS1CDKN2AMAP3K11DNAJB6NDRG1SLC1A5PTENTIMP1HIF1APRKCAATF3SLC39A14

Paper: PMC9548870
